Paper: PMC4839679
Source: Rummagene, which extracts columns of genes from supplementary tables. Genes are given as human symbols even where the study used another organism, and not in the table's order.

Column: pone.0153718.s007.xls-DEGS-GeneSymbol
Caption: **S2 Table**  List of Differentially Expressed Genes upon PBRM1 reexpression in Caki2.(Tab 1-DEGS) The Differentially expressed genes (DEGs) in Caki2+PBRM1 cells compared to Caki2+Vector. The columns represent (i) Gene Symbols of DEGs, (ii) Description of the DEGs, (iii) Log 2 Fold Change, (iv) BH–FDR-adjusted pvalue and (v) whether the fold change of DEG is significant. (Tab 2-Upregulated_Genes_GO (BP)) GO (BP) terms enriched by upregulated genes in Caki2+PBRM1. The columns represent (i) GO terms enriched, (ii) Description of the GO terms, (iii) the number of DEGs enriched in the GO term, (iv) p-value associated with enrichment and (v) Gene Symbols of the DEGS enriched in the GO term. (Tab 3-Downregulated_Genes_GO (BP)) GO (BP) terms enriched by downregulated genes in Caki2+PBRM1. The description of the columns are same as the ones in Tab 2.(XLS)  Click here for additional data file
Genes (2415): ATF7IP, PYGB, WRNIP1, PALMD, KMT2D, ZHX2, CREB3L2, SMC1B, BICDL1, MALT1, PRMT1, NOP56, IFI35, RBBP9, SRSF2, ATXN7L3B, NGEF, MLPH, AHR, TLL2, DARS2, FERMT1, BCAT2, SH2D4A, PACSIN2, PTPRU, PTPRM, DSEL, PCIF1, WDR4, ARHGAP42, RNF169, HACE1, CDCP1, NUCB1, HECTD1, MRPS23, SAMD8, MOB3A, TSC22D3, CTSS, HIKESHI, NFS1, TRIB1, RBL2, RPS24, CYCS, COL4A4, HEATR5A, BCL2L11, CREM, RPAIN, SEC24A, ZNF692, TMEM131, C6orf132, FAT3, ZDHHC8, TMED9, NUP88, GPC4, ZNF462, MAVS, HEBP1, FPGT, PDK3, TBC1D9B, PDLIM3, GALNT10, ANKRD44, NT5DC2, CCL5, RARS1, PLPBP, THTPA, DUSP6, KDM5B, DNM3, STC1, TRIM22, NXPH4, CNN3, SMIM45, AMIGO2, SLCO4C1, SEC31A, SLC8A1, ERBB3, PLS1, CALU, SEMA3E, TNFAIP3, ENAH, SOCS2, MGAT5B, RAB36, PSMD7, JAG1, ANTXR2, TMEM214, RUFY3, SSBP2, ZNF468, TSEN15, TXN, RBM19, FHL1, ISM1, PIP4K2A, CA5B, PDS5A, PIP5K1C, TSEN2, CYB5R5, MIEN1, CLU, CTSA, PDZD4, PLXNB3, PSMA7, MIDEAS, TYMP, TRMT112, PMEPA1, TMEM165, EPHB1, CLDN16, SLFN13, HIPK1, PSAP, SNRNP40, MLH1, RDH10, SNX8, CLCN7, GNAS, TGFBI, BICC1, PTP4A1, OSBPL7, HERC3, TPM1, RAN, EVPL, ALDH18A1, PDLIM1, CAP2, HSD17B14, TMOD1, SLC35F2, IMPDH1, PRSS23, APOBEC3C, DUSP1, RAP2C, CCSAP, TBC1D30, SEC14L1, CLDN2, SH3GL1, ARF1, MAML3, IGF2R, KCNN4, TNS2, LAMC3, INTS6L, MPND, NTN4, COPB2, NIBAN2, MRPS7, FAM114A1, FBN1, HMGB1, GRB10, C1orf116, GEMIN6, CDON, CCN2, AGR2, COL6A1, AHCY, ELOB, RPS6KL1, GNAO1, ATIC, ASTN1, AIFM2, FURIN, HNMT, GIT1, RRP15, BAZ1A, SAYSD1, RORA, YIPF5, TSPAN15, MRPS25, EIF3I, PRKD3, FAM13A, PTGFRN, VSIG10L, RNMT, LPCAT4, SLC16A2, EIF3H, FZD4, ARL6IP6, TTI1, ULK1, PGRMC1, UQCC2, LGALS1, METAP1D, PTGR3, COPB1, PLAA, CDIN1, TMEM250, HDAC5, ID4, CABYR, BACH2, CCNG2, GTF3C6, IL18R1, SLC25A30, ADM, STAT3, KAT2A, ARID2, PSMA1, DCUN1D5, CYP24A1, SEMA6A, HECA, CSGALNACT1, FSTL1, SUPT6H, TMEM263, SAP30L, CDH6, TM9SF2, ASF1A, INHBB, KLRG1, ITPR3, NR1D1, PGK1, RND3, DSE, FKBP9, HNRNPM, DOK7, NUDT1, ATP6V0D1, THOC7, METTL21A, PPFIBP2, LGALS8, IGFN1, NAXE, CLMN, POPDC3, HHIPL2, SUPT5H, TMEM158, HSP90AA1, G3BP1, CERKL, GBP1, ISYNA1, TINAGL1, LAPTM4A, CALHM5, KRT7, MEIS2, WDR3, RNF19B, ANXA5, NRIP3, TMX2, CALM3, SIAH2, TPCN1, CLEC4E, MBTPS1, ARFGAP1, CPEB2, TCEAL9, MYH14, MARCHF6, APEX1, NPTN, ZNF395, FRMD6, PCGF5, CDS1, SPCS3, KCTD3, GPR107, RNF217, KIF17, MCM5, MYO5A, SLC1A1, PTPN14, EREG, RDX, LRRC20, MIIP, ALCAM, OSBPL3, EXOSC5, SIRPA, DNTTIP1, SLC17A5, FGFR2, NGRN, ANGPTL4, CPQ, TSC22D4, PRRC1, RABAC1, ZDHHC9, ATP5MG, FTSJ1, CITED2, KRT80, CKAP2L, MCMBP, QPCT, TLR4, MRPL11, CNIH4, STAT4, TXLNA, HSPA4, ASTN2, SPX, SYK, RPS18, CARD14, WWC1, SEC24C, NFATC2, MITF, ADA, POLR3G, DUSP16, C1S, AKR1E2, MOXD1, CMPK2, MAT2A, TCN2, GLRX, MAGED2, CITED4, ADM2, AHSA1, SLC25A5, PTBP2, TAB2, PDGFD, NTN1, RHPN1, SERPINB1, NELFE, PM20D2, COL8A1, NLN, MARCHF7, PPP1R1A, FAM171A1, MRPS10, HAS3, ATP1A3, TTYH3, LDHA, TUBA1A, SOX9, RHOBTB3, RASAL1, ZKSCAN1, PELI2, MRPS17, COL27A1, KCNJ2, PCNA, SHMT1, CPD, CYSTM1, UBFD1, CNTN6, MGST2, COPG1, SEMA3F, PPIA, GPRC5C, PHGDH, MFSD12, PRR12, VKORC1, SLC38A2, CRHR1, RIGI, SLC60A1, BRINP1, PTPRN, SOCS6, DPYD, MAPK14, GLTP, DAB2IP, SLC12A4, FBLN1, PGAP3, SLC39A7, RPL22, FZD7, NPDC1, SSR3, MITD1, YWHAQ, PARP14, CD82, MRPL40, BCL6, ABCA2, TM7SF3, SYDE1, SIK3, TNPO1, TINAG, NUP107, HYDIN, ARCN1, PSMB4, OASL, ZNF114, STIM1, CEP15, NUMA1, RTCB, GSDME, HHIP, NIN, ACSM5, BACE1, CA2, LTBP1, TMEM45A, PIM1, RPS6KA5, STEAP2, TOLLIP, DOK5, NPR3, PPIF, NBEAL1, MRPS27, ILF2, IPO5, HMGCS1, MPG, MCRIP1, ARHGAP29, LGSN, JKAMP, IFI44L, CADM1, CERK, PTGR1, SLIRP, MORC4, LACTB2, ARHGAP31, ERI1, B4GALT4, HABP2, CPEB4, HS3ST3A1, PTPRJ, SPTB, FASTKD1, PCSK2, STK32B, SEPTIN11, SLCO5A1, RAB5B, POP5, RNF24, FUT8, MARK1, TMEM192, ENTPD7, PHLDB2, ALAD, GLCE, DNAJB9, GOLGA7B, EXOSC2, TRAM1, SYCP2, CNR1, KDELR2, RELN, TMED2, TMEM132B, ANP32B, TP53I3, PSMB9, ZNF281, MCU, HEATR1, KIFC3, HOOK3, ALDH1A3, BRINP2, RAPGEF3, ADAM10, KMO, COA7, DCDC2, SNCA, CDK5RAP2, PLXNA1, APMAP, SRI, RSL1D1, HGD, SLC9A1, CD276, SSPN, GDPD1, DHX58, AHNAK, SLIT2, SCARA3, RRM2, HSPA13, ARRDC4, DHX9, HYCC1, HDLBP, TRRAP, DCBLD1, GNG12, NDRG1, KDM4B, RPLP2, HEG1, SUCO, CCNA1, MYOM3, BBX, STXBP1, UNC119, ARF4, CEP112, SLC35E1, TMEM64, QPRT, NLGN4X, DOP1A, TNC, RALGAPA2, MFSD6, PAK1IP1, SLCO4A1, ADAMTS1, CMTM4, ESPN, SGPP1, RAB27B, SFRP4, ITPR1, EDNRB, XKR7, RFTN1, SLC9A9, SURF4, DDX3Y, ZMAT3, ANAPC7, PCLO, ITPRID2, PHACTR4, HLA-A, RRBP1, ZBTB4, MGAT1, MSRB3, DYRK3, CDIPT, SPECC1, GLA, ANKZF1, NLE1, GCNT3, SIAE, PTX3, SPAG9, NBEAL2, ZNF185, STC2, SEMA5A, BNIP3, BTF3, PLCB4, MOB3C, MAP3K2, BHLHE41, PGAP6, ALDH1B1, HNRNPA2B1, PCLAF, TMEM230, TNFRSF19, EIF2B3, GPX8, STARD7, MALL, PCDH1, LUC7L3, SANBR, ESAM, MRPL24, TGM2, L1CAM, GGCT, CDK17, PPP1R16A, TMEM47, LHFPL6, TLN1, TFG, MSX2, SLC29A1, ELOVL2, ME3, CTTNBP2, TOMM34, PSMB6, PBXIP1, TPI1, TP53INP1, IMPDH2, OSGEPL1, GPR176, APOBEC3G, GOT1, PSMA4, MRPL57, C1orf198, PTDSS1, FZD3, LAMA1, LFNG, ECSIT, MTARC1, DGCR2, COXFA4L2, PRTFDC1, KNTC1, CCT5, CYBA, DOCK8, NOC3L, PTPRB, EPAS1, MEIOB, TENT4A, DAP3, TTC3, PAPLN, FN1, CTDSPL, XRCC5, CXCR4, ENPP2, HOMER3, SLC4A7, SMARCD3, TMEM135, SPHK1, SH3GLB1, CPSF3, HOXA5, STAT5B, CYB5R3, BSG, PDZK1IP1, TDP2, CIMAP1B, CRYBG3, ZFAND5, SUN1, PEAK1, GJA3, YIF1A, PPL, ATP6V1D, CDHR1, RAPGEF5, TNS3, FADS1, ABCG2, FBXO32, RFC4, PPP2R5A, TPR, MYC, SLC25A36, CCT4, SSR1, ATP5PO, ZCCHC14, TFPI2, TOMM20, ABHD14B, RNF187, TGFBR1, LHPP, MORF4L1, TMEM14A, TCN1, KDELR1, TAOK1, UBE2H, GALNT14, FIBCD1, GYS1, CLPTM1, GLMP, SVIL, SPRY2, ANP32A, ADAM9, FGFR1, WT1, UBQLN4, EEF1G, CENPW, CLSTN2, TBXAS1, OLFML2B, C14orf132, SNTA1, TRIM8, MXI1, SLC4A8, HSPA1A, ACACA, ENO2, NDEL1, CHMP1B, PPFIA4, GABRB3, PDE4DIP, MCM7, GFRA1, SOD3, SSBP3, XRCC6, PFDN5, ZNF70, DMXL2, GCC2, ANKS6, FOXRED2, UQCRB, PRMT5, FLG, BMF, GNGT2, WIPF1, FOXJ3, PSMC5, FNBP1, CD74, STAG2, CALR, TMSB4X, SOX6, RYR2, SELENOW, SETBP1, NR1H2, EPHB4, MTREX, FKBP10, PLD3, RAB18, S100A11, NAA15, HSPA1B, EMP2, HTR2B, CTNNB1, ACBD7, UTP6, MET, TRIB3, SERAC1, OAS2, SRPX, KCTD12, GNPDA1, CXCL5, CYP26B1, ACSL1, GLUD1, SLC7A7, TELO2, MPP1, EPRS1, CACNA1H, CLIC1, PXDN, CLGN, PREX1, KCNK2, ZNF608, CCNY, ALDH4A1, PPP2R1A, CES4A, LGMN, SLC16A7, TRAM2, PPP2R3A, CYP4F11, MPZL1, SHISA9, SYBU, SGMS1, GLIS2, RP1, POLR1B, SRSF10, SESTD1, ABCB1, COL12A1, ZNF135, CALD1, MECP2, TRAF3IP2, SLC30A7, ATXN10, HPS4, DRAP1, SAMD9, CTSD, RPL4, GRM1, MTDH, GLIS1, NNT, RFXANK, AOX1, MCM2, GALM, DMGDH, LPAR1, CEP70, SEPTIN3, ENOPH1, CLMP, EEPD1, NAV3, RPN1, TMC6, G3BP2, MAL2, SYTL3, NME1, PDLIM5, ST3GAL4, BCAR1, METTL5, FAM81A, SH2D5, TSPAN12, XPO5, PRUNE1, SLC35A2, NANP, MRPS35, ABLIM3, RAB11FIP3, PSMB8, DLG3, CARD6, GBE1, EEA1, FOXC1, NEBL, CTDSP1, CWC27, CD24, CMAS, NSUN3, ERGIC1, CHST2, JPT1, BST2, RHOB, SNAI2, TANC2, PLBD1, AMPD2, ABCC1, BOC, AMOTL1, PANX2, MRPL42, IL22RA1, MEF2A, LDOC1, MEGF8, CCT3, DNAAF9, CHPF2, COXFA4L3, RBM20, SEC16A, HIPK2, PPARG, LHFPL2, ITGA3, ALG10B, BTN3A3, TLCD3A, MBOAT7, CHD2, ACAA2, PCYOX1, TOB2, TXNDC15, MGAT5, KYAT1, EGF, RASL11A, KCNV1, INF2, SNRPD2, TRIM6, MEF2D, HIP1R, SLC6A15, LYST, HOMER2, MYBL1, SLC22A17, PHF14, GPR161, ZNF195, PABPC1L, LSG1, WNT5A, ATP5MC1, ICA1, STMN1, ATR, CYP1B1, KLHL29, SLC2A12, RAPGEF2, DENND5B, SDHD, KCNH2, DYRK2, CLIC4, HOXA13, TNFRSF11B, MRC2, PNMA2, EIF2B5, BCL2, FRMD4B, FAM78A, ZNF629, TNFRSF21, JUN, SERINC1, NAPG, NUAK1, TRMT1L, ALDH1A1, KCNJ11, TUBA4A, OTUB2, ACTN1, FAM219A, SLC35F6, CCDC86, TMEM168, RMC1, COPS2, COPA, RETREG1, KLF5, HPCAL1, DOCK4, FNDC4, CLIP1, MYO9B, CCNC, SND1, CPS1, EP300, CD63, PEX5L, MISP, TSG101, LAT, SHISA2, UTP4, CD81, DOK3, UQCRFS1, PXDC1, LIN52, MBNL1, VCL, CCDC50, SLC17A3, GCKR, CST3, ITGB3, CALCR, PDZK1, OGT, F2R, VWA1, FAM110C, PI4K2A, DPY19L1, EIF2S1, MTFR1, AP1S3, TSLIG3A, PYGO1, GALNT2, ARHGAP26, MAGED1, NPM3, NXPH2, NFIA, PRIM1, EFEMP1, AFAP1, CYFIP2, MAP1B, ARMCX2, CCDC186, RAB40B, TUBA1C, USP22, NFAT5, LYPD1, HSPG2, CP, FUCA1, GNG11, BAIAP2, NR3C2, CERCAM, NASP, RPGRIP1L, LRRC61, RPP25L, CAPG, SLC37A3, RALGPS2, PNN, RUNX2, KCNQ5, NGDN, SNRPC, KREMEN1, MARVELD1, RER1, PFKFB3, TENT4B, C19orf53, HSP90AB1, YWHAB, SGIP1, IGFBP3, ADGRG2, TMTC1, BNIP2, KITLG, LRP3, MX1, SUCLG2, CALM1, RBM11, SS18, LAMA3, BCL2L13, BET1, CERS6, ZPR1, KCNMA1, TSHZ1, SIK1, REPS2, PBX1, KLHL21, ITGA1, TOX, PGRMC2, TMC7, TFRC, COL6A2, UCK2, MED15, PRR14L, LETMD1, PLA1A, LRP1, PGAM1, INSR, HNRNPC, PLAGL1, B4GALT5, GPNMB, PDCD5, TNFRSF1B, ITGAV, SERPINB5, GSN, ZBED2, EEF1B2, LNPK, TNRC18, ADAM15, PHYH, CHORDC1, BCO2, ADGRL1, RIT1, DDAH2, GTF3C3, NOL11, RPL11, IER3, PPP6R1, RTL8B, RFX5, RBMS1, HECW1, DDX56, GPRC5B, HMGN4, TAGLN2, BASP1, WDHD1, FNDC10, DCAF16, NHSL1, PGBD5, PTHLH, AATF, SPRYD3, POLR2G, F2RL1, TNFAIP2, SERPINB9, SSRP1, IFI30, GOLGA2, ATRN, CMTM3, TRIM31, AMFR, SUSD5, NCOA4, NRP2, ACAT1, G0S2, GLB1, SNCG, VWDE, PAXBP1, BAMBI, CLN3, ATAD2B, SLC9A3, PRRC2B, SKIC8, IFRD1, TXNDC11, PGD, EBI3, NOL8, MBNL3, MT1X, PXK, EIF2D, ICOSLG, PIH1D1, IDH3B, SNF8, CDH16, TMEM109, HMOX1, HDGF, POLE3, ATP5PB, IFNGR1, TRIM7, FMN1, ME2, SOX13, TPX2, DMAC2, COBLL1, WDR54, KRT18, PKIA, EPS15L1, TGFB1I1, TENM4, VBP1, YIPF3, P3H1, ANXA7, WLS, ATP5PD, BOK, C12orf75, DIP2B, SYT13, IGF1R, DYRK1B, NOTCH1, PLOD2, NIBAN1, TSPAN5, EGLN1, KALRN, PVR, EDEM1, TMEM178B, KRT8, CD59, HNF1B, CCNYL1, AQR, PPP1R3C, DTX3L, ATP2C1, GOLT1B, SNN, SGK2, PSMC3, SMOC1, TGFB2, RMDN1, SH3BP2, ARL6IP1, DNAJB2, SLC18B1, GABRE, VPS53, MLKL, HAX1, RXYLT1, COL4A1, ITGA5, TMEM123, OTUD1, RALA, ALKBH5, HAUS1, SPATA18, ZNF503, TBC1D8B, INSIG2, MMP7, PSD3, RNF128, STS, SRSF1, SPATA20, ITM2B, VGLL4, UQCRC2, BAG3, ZNF470, MARCKSL1, RPL31, KIFAP3, HGSNAT, NCKAP5, PAG1, SUPT16H, RNF149, ARRB2, CDC50A, SULT1C2, ZEB2, GOLGA8A, HCN4, SST, RPS21, ISCA1, GPI, CYTH1, CDC42EP3, AEN, MAN2A1, EGLN3, NOMO2, GUK1, TMEM115, GOLGB1, HAUS2, METAP2, CAVIN1, BZW1, PHC2, LGALSL, TSPAN6, TRAPPC8, ACOT7, KCNQ3, NDRG4, FYTTD1, ZHX3, HSD17B4, INTS3, NQO2, RSBN1L, MACF1, MLF2, SHMT2, DCHS2, GGCX, AKR1C2, EPS8, ARHGDIB, NEDD9, SALL1, NOC2L, TACC1, IGFBP7, SLC7A11, ATP6AP2, CDCA7, VCAN, MME, SLIT3, HSD17B11, DOP1B, CLSTN1, MRPL52, HNRNPUL2, ZYX, COTL1, TRANK1, LAMB2, ANXA4, OSTC, PLAU, RANBP1, SUSD4, HSDL2, SLC29A4, DNAJC3, IFTAP, RNF144B, CAMK2D, NID1, COL24A1, ACKR3, NOTCH2, IFIT2, RNPEP, PDXDC1, KANK1, STMP1, TM4SF18, MICAL2, EML4, ATG9A, MIB2, NFE2L2, SLC46A3, OSBPL8, XK, ARLN, PCSK5, MCM8, SYNGR1, AP1M2, EIF3M, NIPA1, ADORA2B, HMGA1, ETS2, PRKCZ, CISD3, B4GALT7, NPY1R, SPAG4, SMARCC2, HLA-B, HNF4G, ARMC9, BAP1, IDNK, SPRY1, KANSL2, AFF4, HINT1, LAMP2, SDF2L1, HSPA12A, SCPEP1, ROBO1, OAT, DSTYK, CASP3, CFAP97, STON2, HECW2, SETX, SOAT1, MAMDC2, MRPS5, LY6E, ADAM23, HIF1A, KCNH3, CRISPLD2, NFE2L3, BCOR, CRYM, ANOS1, ACSS2, RPL30, TIMP2, PAPSS2, GASK1B, IDS, TYRO3, USP9X, CACYBP, ALPK1, GLIPR1, ECE1, LEO1, LAMC2, KDM3A, SUGT1, MPRIP, TEX2, GNAI1, FHDC1, CLTRN, YIPF2, SEC61A1, TERF1, ZNFX1, ERRFI1, EPB41L1, AMOT, MCCC2, ADGRG6, CPM, RRM2B, EHBP1, SLC25A40, FAM171B, MAGEH1, TBC1D2B, ZNF343, AHI1, DOCK2, FDX1, MYLK, HOXC13, CIC, PRR13, TSPAN7, TDO2, TRAK1, DERA, LGALS3BP, ARID5B, UTP20, PLPP4, CFH, IFIT1, COX7C, ABHD2, MPDZ, SCD5, ATOH8, GAD1, OTOGL, NECTIN1, MOGS, GALK1, CFB, RNASET2, CHAF1B, PPP2R5B, DLC1, SELENOM, PALLD, HARS2, VPS29, TMT1B, VAMP8, SCRN1, CHPF, IL17RC, DIPK1A, AK5, TCF25, QSOX1, FUT4, DAXX, DSTN, TXNL1, NCOA1, EMP1, TM9SF3, MRPS15, MYO1D, WDR45B, NTAN1, CCNJL, SLC75A1, NOP10, BCL9, HS1BP3, CYC1, PAQR4, TMF1, RRAD, SPR, PNP, P4HA1, MEIOC, NUP160, BBS5, BNIP3L, ELK1, MRPL46, STK17A, SNRPF, SLC25A4, CRIM1, MAPKAPK2, AIG1, B3GALNT1, DDX39A, RPSA, CHD3, SCARB2, CPT1A, THBS1, SAXO6, EMILIN2, TBC1D2, YBX3, NT5E, ALDOC, ORMDL3, SAMTOR, NINJ1, DCTPP1, NCAM1, PLLP, SAMD4B, CLK2, MSRB1, HK1, SLC26A2, MAPK1, R3HDM1, KLHL15, DLGAP4, GRSF1, EWSR1, GCNT1, FOSL2, CCT6A, PGM1, EBF1, RBM47, CSRNP3, RIOK1, LDLR, TBC1D16, GPR160, CD47, BRD3OS, NCEH1, CPSF2, ATOSB, HMGB2, MAML2, GAS1, HSD3B7, MRPS18B, NEFL, RPS29, ITGB1, PCSK1N, APC, MAP3K12, DAB2, FZD8, KDELR3, PAM, NAPEPLD, CPE, SHTN1, MCM6, RAB21, S1PR3, SKIL, PTPRR, AGBL5, GLUD2, IL15RA, ERLIN1, SLC19A3, SERTAD4, ALDH1L1, EMC10, PERP, EIF3J, DDIT4L, PRPSAP1, HERPUD1, TMEM245, PDIA6, FBLIM1, TUNAR, PRKCSH, RRAGD, TOX3, LPCAT1, MCM4, UBE3C, NEURL3, CHSY1, SETDB2, CS, C2orf72, TMEM63C, NTPCR, C1orf21, PCDH20, IL18, XYLT1, USP11, CCT2, TMEM126A, SQOR, KTN1, CHGA, PABPC4, B3GNT5, JARID2, LIF, MBD4, CTSH, SEMA3B, PEBP1, TCEAL8, ADAMTSL4, ST3GAL1, SLC16A12, MAOB, SP3, MGLL, SHROOM3, CD83, ALDOA, LAMP1, SMIM26, CELSR3, UNC5A, ATG101, ERO1A, THAP2, NHERF2, KPNB1, TRPS1, DLG5, CCT8, PSEN1, F3, PLOD1, HOXB2, ETFB, NUCLEOLIN, TRAP1, ARMCX1, LEMD3, GAS2L3, TEAD4, ITGA6, ZNF275, CLEC2B, SCN2A, IER5L, LAS1L, KIAA1549, PTK7, DTD1, UBE2G1, PTPRD, LRCH1, LASP1, GOLM2, ACSS1, KLF8, TSPAN13, ITGB6, MAP2, USP18, IL6ST, NAMPT, PIK3R2, SH3PXD2A, PIEZO2, NNMT, PFKFB4, WIPI2, WDR12, DKK1, MINDY2, RAB11FIP5, PLEKHH2, SDK2, PKHD1, NRM, FLOT1, ADCY6, GJA1, MDK, RUVBL1, ATP23, FOLR1, CACHD1, GTF3C1, HMBS, RHBDL3, BDH2, PML, PRMT3, FZD1, EIF2B4, APOC1, SLC1A4, TNFRSF9, SAMD9L, DCAF13, SYNE2, CKAP4, U2SURP, SLC45A4, NACA, SLC40A1, ABCA5, DVL3, PHLDA1, POR, BCHE, NUP205, AK4, SLC41A2, ADAMTS16, OSMR, ATP10D, HSPE1, AR, AXL, SCARB1, MRPL32, PCBD1, SMC3, CYFIP1, IGFBP1, FTSJ3, IFIT3, AKR1C1, CSDE1, GART, LIFR, BLTP3A, BMERB1, AURKA, OAS3, CTPS1, NELFCD, EIF2AK3, SGCB, INPPL1, MGAT4B, SYNJ2, FAF1, SCYL1, PSMD1, TTF2, POLR1E, SAMD5, HSPA8, NQO1, APBB1IP, PDCD11, KRT222, ACP5, CGN, NTNG2, NUP62, ARFGEF3, HSPA9, SRD5A1, RPS15A, FAM114A2, KCNMB4, SPARC, IGF2BP3, FAXC, HECTD3, HPD, GOLGA3, OLFML2A, KCNAB2, PRKAA2, FGF12, TMEM184B, LMAN1, SLC2A1, TRO, UGT1A9, IER5, RPS23, SMOX, STIP1, DNAH5, SEC14L2, H1-10, HERC5, SDC4, SERP1, CPNE7, GABARAPL1, SRPRB, CST2, PTGS1, JUND, CSE1L, LYAR, PBRM1, PUS1, C1QBP, AGPS, TOMM22, ARL1, BPNT2, OSBPL6, BRIX1, SEC24D, HK2, CELSR2, SEZ6L2, PIK3CA, RP2, ABCA1, PDK1, SLC44A1, NF2, SLC35F5, RIPOR1, GAPDH, CD9, RSPO3, DEFB1, TJP1, CDK19, HILPDA, CAMK2N1, LAPTM4B, LSM2, NDUFS3, ISG15, YPEL5, SPAG5, DIRAS2, GJC1, ACOT13, AFAP1L1, ARFGEF2, UBXN6, CLIP3, KCTD16, CIT, GUSB, DLAT, HMOX2, ITGAX, PTGES3, IGDCC4, MIDN, DBNL, NANOS1, L2HGDH, ELOVL6, SLC9A7, AFF1, ADD2, PTTG1IP, MAPK11, BARX1, TRIM2, RMI2, EGR2, SEPTIN10, MAPK8IP2, CWC22, CD55, CHRM3, SUSD6, JMJD1C, HSPB1, WDR13, KREMEN2, POLR3E, ATP5F1B, DNHD1, FAXDC2, GPC1, SERINC3, NARS1, FRAS1, GALNT5, PPARA, EFNB2, IFNGR2, PSME2, PCDH9, DNMBP, PA2G4, TGOLN2, SEMA4C, APOL2, FGD1, IRX5, SULF2, PRICKLE1, NDUFB10, SERINC2, PHYHIPL, BAG2, SDHB, NDNF, ABCD3, ID2, GPR137B, OIP5, DUSP5, PPIL1, RPF2, MAP3K9, IFT70A, OTULIN, TIPIN, CSF1, PXMP2, TIPARP, SETD3, UTRN, SLC20A1, ATP6V0C, BRD4, SENP1, PLPPR5, KIF1B, HPGD, SPTLC3, STAC, GREM2, CYP2S1, GAREM1, TMTC2, MTCH2, DDB1, ATP6AP1, COL4A5, HOXB9, AGPAT2, NPHS1, TMEM255A, RPS25, FKBP14, BMAL1, LATS2, SDC2, GCHFR, DSP, PSMA2, SLC16A3, RPL19, SULT1A1, ERC1, TYSND1, NSMCE4A, ZBED5, PARP2, PSMB7, CDKN1A, ZHX1, FLRT2, XBP1, MMP24, CHN1, LRATD2, CYP3A5, MMP15, TLDC2, CHP1, UBE2T, SAT1, DDR1, PIK3C3, CLEC2D, CNKSR3, GPATCH4, LAMP3, COXFA4, ATP1A1, CLTCL1, PFDN4, RPS3, CCHCR1, PTGER2, ARK2C, SLC39A13, CARD16, BHLHE40, SYT1, SNX5, APOL6, ITPRIP, ANKRD18B, LPIN1, IDH2, ZNF653, PREX2, ABL1, CASK, DNAH11, ALDH5A1, CREG1, MCM3, MDFIC, UNC13D, OSR1, PRMT2, GNB2, TRIAP1, HS6ST3, PRPS2, IDI1, PRDX6, SEC23B, CHAC2, MEGF6, TUT1, SNRPD1, HELB, GPN3, GPX2, SRSF7, IL13RA1, PITPNA, TCIM, NAGK, PPP1R10, BMP6, PLEKHA6, SFXN3, PORCN, CDK14, PSMD9, FKBP3, RSAD1, ADD3, EHD3, CEP85, DNER, SDSL, UBL3, MCRS1, IQGAP1, DDX60, LZTS2, DAP, RTL8C, TLE4, BLVRB, HTR1D, DDC, FZD5, TRNP1, KIRREL1, NFAM1, TXNIP, TTC9, WDCP, ALPK2, INPP4A, VEPH1, AFP, KIF26B, GNPAT, MXRA5, PFKM, ZC3H11A, DHX36, MAOA, ARHGAP40, MOAP1, PHF7, A4GALT, HS6ST2, HDDC2, HSPD1, OBSL1, ESYT2, HADHA, GALNT18, LARP4, DACH1, DAPK1, KCNC3, GDF15, GRN, AKR1B1, TRIM26, LOX, PARM1, RNF19A, BCCIP, XYLT2, RPL27A, MT2A, TOMM7, SYTL2, UPK3B, ERP29, SPSB2, S100A4, MYO1C, FTL, ZBED6, DGKI, EML3, C5AR1, ZNF365, RBFOX2, TM4SF1, SYTL1, NRG3, APIP, GTPBP4, CHCHD2, ANTXR1, POGLUT2, YARS1, GPT2, TCAF2, APP, UHMK1, PRKAR2B, MELTF, ZCCHC24, KPNA2, SPART, RPS4X, TNIP2, PSMA3, SUB1, LONRF2, PLXNA3, P3H3, UIMC1, CLDN4, TIMM10, SLC4A3, RTL10, CD109, APOL1, ALG6, IL32, CNTN4, NEMP2, STK17B, IFIH1, NCSTN, LRRC8D, BCR, SLITRK4, DDX41, WFS1, PRKCI, NEMP1, ESF1, IGFBP4, DEPDC1B, NOP2, VPS33A, IRAK1, DNM2, MYEOV, ZMIZ1, MRPL27, MDGA1, GORASP2, EIF2S2, BCL2L1, STT3A, FTH1, PPM1H, FBXO27, RGS20, ARID3B, RFK, CCN1, MRPL15, MAP2K1, TSKU, PRKCA, RRAGA, MRS2, BACH1, SQSTM1, GAB1, NFKBIZ, KCNJ16, CIB1, RUVBL2, COLGALT1, DLG1, GSTM3, EPB41, FAM162A, TTC28, PSME3, P3H4, ADSL, RPLP0, GULP1, PXYLP1, TALDO1, NCOA3, KRT20, TUT7, MXD4, ZFTA, TMEM126B, PYCR1, CDC42BPA, ENO1, NCF2, ADGRF1, CPA4, PPP1R3F, SOD1, CHMP2A, NDUFB9, FARP1, HIBCH, SLC2A10, RIMKLA, TMTC4, EPHX1, FAM149A, DKC1, CHMP4A, TMEM248, DNAJA1, UPP1, TRAPPC12, PISD, CLCC1, TBC1D1, NDUFB1, SH3YL1, RNF115, MCTP1, FAM8A1, HOXA4, PSME1, FAM234A, STAT1, ETV6, DUSP4, NABP1, RPS9, CACNB4, SOD2, FAT1, APBA2, TFAP2C, NAV2, FGF18, ABCE1, KANK2, GABBR2, HERC2, SCIN, PKM, OAF, SEL1L3, PLXNA2, ZBTB41, TBC1D20, CCL20, OSR2, POFUT4, TLE3, VSTM4, KCTD5, BHMT2, IFT74, SDK1, TAPBP, HTATIP2, ZNF507, DCBLD2, VARS1, CTDSP2, ELL2, ALS2, TSC22D1, PSMD4, SAE1, TMCC1, DOCK6, USP7, ZBTB2, RASSF3, METTL3, CASP4, FLNB, OSBPL2, MGAT4A, MAPRE3, TPMT, PDCD4, ALDH1L2, TSPO, CD274, FEM1C, POM121C, FKBP11, KLHL13, CUL3, KIF13A, LOXL2, GLP2R, ADGRG1, MAP7D2, NR2F2, ITGA2, GNB4, SORL1, NPHP4, RBM28, SH3PXD2B, GGT1, GOLM1, ATF5, COQ3, TMED1, VIM, TLR3, AGPAT5, DNMT3B, SMYD2, MIS18A, CCT7, DDX21, ASPM, MYL6, POM121, AP3B2, DUSP7, NTNG1, CCDC88A, NEB, GSTA4, ZC3HAV1, RBP1, SLC44A5, DDB2, P4HB, SERPINE1

Column: pone.0153718.s009.xls-Downregulated_GO_BP-Genes
Caption: GO (BP) terms enriched by Differentially Expressed Genes in the presence of PBRM1 both in Caki2 cells and TCGA ccRCC biospecimen.(Tab 1-Upregulated_Genes_GO (BP)) GO (BP) terms enriched by upregulated genes in Caki2+PBRM1 and ccRCC biospecimen with no PBRM1 mutations. The columns represent (i) GO terms enriched, (ii) Description of the GO terms, (iii) the number of DEGs enriched in the GO term, (iv) p-value associated with enrichment and (v) Gene Symbols of the DEGS enriched in the GO term. (Tab 2-Downregulated_Genes_GO (BP)) GO (BP) terms enriched by downregulated genes in Caki2+PBRM1 and ccRCC biospecimen with no PBRM1 mutations. The description of the columns are same as the ones in Tab 1.(XLS)  Click here for additional data file
Genes (7): SPAG9, FAF1, HSD17B14, SETD3, DDB2, NEB, EPRS1

Column: pone.0153718.s006.xls-Sheet1-Gene
Caption: **S1 Table**  List of Primers used in qPCR.The sequence of primers of the respective genes used in our study.(XLS)  Click here for additional data file
Genes (36): CCN2, PRIM1, SAMD9L, AURKA, L1CAM, MCM3, GPNMB, IGFBP5, SLIT2, BCL2, CCNA1, MCM8, CNTN6, COL24A1, GPC4, CLSTN2, P3H3, GFRA1, SLC2A12, VEGFA, MCM5, GLIPR1, MCM6, EGLN3, KNTC1, MCM7, BMF, SDK2, DKK1, IGFBP1, MCM4, STC1, SCIN, PCNA, NUP107, SLC2A10
